Paper: PMC6540339
Gene lists read by software from the paper's tables and supplementary files (Rummagene). Names were converted to human gene symbols, whatever the organism studied; row order is not kept.

Column: ol-18-01-0197.nxml--Unnamed_1
Caption: a high association with other node proteins (>7), which demonstrated their increased hub degrees (**Table III**)  The eight key hub genes and its associated genesARRB1SYT1COL1A2COL6A1ITGA2ITGB4LAMA3RAC1
Genes (20): CBS CEACAM6 COL5A2 EPCAM GDF15 GPX2 IRX3 KRT7 LCN2 MSLN PHACTR3 PRRX2 S100P SCG2 SRGN TACSTD2 TM4SF18 TPM2 TUBB2B VIM

Column: ol-18-01-0197.nxml--Hub_gene
Genes (8): ARRB1 COL1A2 COL6A1 ITGA2 ITGB4 LAMA3 RAC1 SYT1
